Paper: PMC6663639
Gene lists read by software from the paper's tables and supplementary files (Rummagene). Names were converted to human gene symbols, whatever the organism studied; row order is not kept.

Column: v1.xml-Table_1-5_to_3_DNA_helicases
Genes (5): BRIP1, DNA2, ERCC2, PIF1, RTEL1
